Paper: PMC9402225
Gene lists read by software from the paper's tables and supplementary files (Rummagene). Names were converted to human gene symbols, whatever the organism studied; row order is not kept.

Column: Table_6.xlsx-Sheet1-id
Caption: analysis showed that 118 DEGs were associated with OS. We screened these genes ( **Table S6**)  118 DEGs associated with OS for EOC patients  Click here for additional data file
Genes (118): CSF1R NUAK1 FOXA2 TENM3 FPR1 SH3RF3 AKAP19 FLNC TGFBI CILP MAFB PCDHGC3 TIMP3 SORCS2 GFPT2 COL8A2 MEIS3 SH3PXD2A FBLN2 GMPR HIC1 IGFBP7 C1QTNF3 VSIG4 FZD1 EMP1 COL16A1 SNAI1 SPSB1 IGFBP4 OMD SH3PXD2B MARVELD1 SCG2 AGR2 SLIT2 COL6A6 FAM20C OGN CILP2 CH25H CLMP SSC5D GLIS2 TRIL ANTXR1 JUNB CLIC3 SPOCK2 SFRP2 ARSI TMEM119 SPDEF SVEP1 LMOD1 SIRPA MRGPRF GAS1 ROR2 RARRES1 DDR2 PLXDC2 EGR1 CD163 DACT3 HSPB7 FIBIN EMILIN1 LRRC15 COLEC12 ITGBL1 DAB2 EHD2 PDGFRA OLFML3 BHLHE40 SLIT3 FSTL3 MRC2 KIF26B TGFBR2 MFAP4 MMP14 LRP1 PODNL1 DPT STAB1 DCHS1 ZNF469 ZCCHC24 RASSF2 SYDE1 ITGB5 CCDC80 SFRP1 HSPG2 CXCL9 CD93 C5AR1 PXDN PODN UNC5B CXCL12 PTGER2 ID1 SLCO2B1 OSR2 GALNT10 ELN NID2 FBN1 KLF2 TREM2 CERCAM THY1 PLXND1 CCL19 PTGIS

Column: Table_5.xlsx-DEGs-id
Caption: enrichment analysis was performed to understand the potential behavior of DEGs in EOC ( **Table S5**)  The details of DEGs and functional enrichment analysis  Click here for additional data file
Genes (613): SRPX GRP VGLL3 GJB2 AQP1 LGALS1 CHSY3 TWIST1 APLNR CLMP LOXL2 SPOCK1 EFEMP1 C1QTNF3 FLNC MSN SRPX2 WIPF1 ITGBL1 IMPG2 MSC FGL2 EDIL3 RCN3 PLAT COLEC11 ARMC3 PLN SYDE1 CILP2 SPI1 TMEM204 EVI2A NKX3-2 SERPINF1 FSCN1 VCAM1 GJA5 MXRA5 NID2 COL10A1 CCL19 FSTL3 OLFML3 CHST11 MRGPRF TAGLN DES PIGR FABP4 ADRA1B ZFP36 SMKR1 EMILIN1 PRRX1 BHLHE40 OVGP1 BMP1 IBSP FILIP1L MFAP5 SPARCL1 CCDC80 ST6GALNAC5 HOPX BARX1 TGM2 MS4A4A MORN5 CLDN16 LZTS1 COL6A1 TGFB1I1 FCER1G SULF2 FOXJ1 SPON1 DSC3 CIMIP2B CREB3L1 FBLIM1 RGS1 PLA2G2A ZMYND10 NUAK1 ITGB2 LRRN4 LSP1 EDNRA DDR2 TENM3 AGR3 SMOC2 CD99 C1R COMP LY86 DACT3 HSPB7 ALDH1B1 STAR ADRA2A F13A1 MYADM OLR1 ADAMTS4 NT5E C3 HMCN1 SLC2A3 LIX1 CNRIP1 SKAP1 MMP13 TMEM45A C3AR1 FAM81B ADAMTS12 FOSB IFFO1 PTPRC EVI2B COL5A1 KDELR3 CD14 LRRC17 FOLR2 C1QA CCL4 CFH PDPN COL12A1 PVALB GPX3 TYMP IL6 RASSF2 TSPAN8 FBLN2 MXRA8 MMP11 COL15A1 FXYD3 CHST15 PLAUR MEGF10 ADAMTS7 IGFBP4 CALD1 RSPO3 GPX8 FAP DPYSL3 ZEB2 SORCS2 PTGIS CHN1 CCL2 MDFI CDH11 PALLD THBS1 CLSTN2 DUSP1 GIMAP4 WDR38 MYL9 CTHRC1 COL11A1 THY1 ACTA2 COL16A1 SRGN EMP3 CHPF FOXQ1 CD93 MNDA TREM2 MMP1 TGFB3 PDLIM7 CDC42EP5 CH25H PKD2 HCK ETS1 CLDN11 GLI3 GXYLT2 OMD ELAPOR1 FOS LAMB1 RARRES2 CTSK SFRP2 HTRA3 GFPT2 DLK1 GADD45B PDGFRA CNN1 ISLR ETV1 ADAM12 RSPH1 PLXND1 EHD2 SVEP1 LAMP5 SCGB1D1 TNFAIP6 CLEC2B C1QC HSPB8 TCEAL7 IGFL2 SFRP4 MYH9 ACTG2 C3orf80 LRRC32 RGS2 ITGB5 IER3 ROR2 PTGER2 OLFML2A PECAM1 NR2F1 LAIR1 HLA-DQA1 RARRES1 TGFBR2 EFEMP2 FNDC1 PCOLCE LIF JUNB HAS2 EGR2 MAF TPSB2 COPZ2 ANPEP SCGB2A1 BGN CLIC3 C11orf96 ADAMTS2 JAM3 SH3PXD2A ANTXR1 DNAI7 FSTL1 CDKN1A DCHS1 FCGR2A CHRNA1 SERPINE1 SPSB1 CRISPLD2 MSRB3 FST PTGDS C1QTNF1 B3GNT9 SPARC MGP GALNT10 FOXL2 SUGCT IGFBP6 GAL3ST4 COL5A2 CFD MEIS3 CYBB ZMYND12 SLCO2B1 ENPP1 HOXA3 C1QB MMP7 GPR176 GMPR TSPAN18 RNASE6 LMOD1 SLC12A8 FN1 ISM1 LOX MAN1A1 FAM20A KCNE4 ROPN1L PDLIM3 MATN3 ZNF521 MARCKS POSTN VIM SCG2 ALOX5AP CALB2 PLXDC2 RGS4 CEMIP PLK2 FKBP7 COL1A1 SEMA3C LGR5 FAM20C FOXA2 ARHGDIB TMEM176B GPR34 GLIS2 TMEM158 ST6GAL2 NKD2 PROCR PHLDA1 RUNX2 OGN MEDAG SCGB1D2 ERRFI1 SOCS3 MOXD1 SPMIP6 CXCL14 TYROBP NID1 KLK6 TSHZ3 ITGB1 SH3PXD2B SIRPA VCAN CCL11 HEPH FBN1 WNT7A CAPSL CD36 TFF3 LYZ CCDC146 KIF26B AKAP19 CYP1B1 FBLN1 C1QTNF6 LUM ALDH1A3 TMEM200A COL4A1 LAMA4 MAFB SLC38A5 FRMD6 SNAI1 TWIST2 PAPSS2 PLAU IGLL5 SNAI2 TCEA3 FBLN5 MMP19 CD248 SLAMF8 MPEG1 SASH3 SHISA2 KLF10 MSR1 PLEK LTBP2 CNN2 ADAM19 NEXN COL6A2 CAV1 BMP4 CILP BCHE IGFBP7 FMO1 SH3RF3 PPP1R1B OLFML2B MRC2 HSPG2 PXDN DKK2 PLS3 CD163 MFAP4 ID1 TUBB6 PODNL1 TPM1 LOXL1 MS4A7 HOXA5 ACTN1 NR4A1 AOC3 KLF6 THBS2 SLIT3 CNTN1 FZD1 ZNF469 ECM1 GLIPR1 AIF1 CERCAM DAPL1 FGF1 OLFML1 TMEM176A AXL CD37 HMOX1 LXN TIMP2 COL1A2 UBXN10 ECM2 AEBP1 COL4A2 ADAMTS14 CIMIP1 C5AR1 COL6A3 LY96 MARVELD1 KLHDC8A LPAR3 RAI14 INHBA PMP22 COL8A2 GEM NNMT GJA1 ANTXR2 THBD TMEM200B SPP1 CFAP90 KRT6A NDN SPOCK2 APCDD1 EFS RCAN2 GLT8D2 LBH TGFB1 CLEC11A RXRG TGFBI FBXL7 ARSI DCN AGR2 GPNMB FIBIN ANGPTL2 HAVCR2 GPC6 SCARF2 ASPN HPN ADH1B HAND2 IGFBP5 MMP2 F2R COL3A1 IRAG1 MN1 TNC CDC42EP1 MMP14 CMKLR2 STAB1 LRRC15 SPHK1 TMEM119 SULF1 CST7 EGR1 FHL3 GPR183 PDGFRB FLNA TDO2 PDZRN3 GALNT5 LAPTM5 CCL5 COLEC12 CD53 PLXDC1 EPHB3 NRP2 DIO2 COL8A1 MS4A6A SELPLG GGT5 CIMAP3 EPYC CSF1R TEKT2 COL5A3 ACSL1 LPAR1 KLF2 PLVAP SFRP1 TRIL FPR3 CFAP276 CCL21 PMEPA1 ACKR1 TUBA1A FAT1 SDC2 AFAP1 PCDHGC3 ALPK2 TNFSF4 PDGFRL MYLK UNC5B ZCCHC24 MFAP2 NBL1 ID3 RAB31 BASP1 TIMP3 DPT LRRN4CL IL32 PPP1R18 FERMT3 TPSAB1 MICAL2 SST OSR2 SPEF1 GAS1 COL6A6 SLIT2 ELN PDGFD SPDEF APOE TNFRSF12A FGF7 RGS16 C7orf57 VSIG4 SSC5D SCD PODN MMP9 CCNO PIM1 LRP1 RGCC SMIM3 HSD17B6 EGFL6 HTRA1 CMTM3 FPR1 C5orf46 NTM DACT1 C1S GREM1 DAB2 CXCL9 SDC1 UBE2QL1 ITGA11 HIC1 HEG1 ICAM1 IL7R CXCL12 TPM2 BICC1 SLC35D3 EGR3 GSTA1 SCT SERPINH1 GPR68 EMP1 ITGA5
